Source: Rummagene, which extracts columns of genes from supplementary tables. Genes are given as human symbols even where the study used another organism, and not in the table's order.

Genes (6): HNRNPD HNRNPL IGF2BP1 PTBP1 PUM2 YTHDF2
Column: or-52-05-08801.nxml-Table_II-RBPs

Genes (6): BCL2 BECN1 GLI1 INSM1 SETD7 STEAP3
Column: or-52-05-08801.nxml-Table_II-mRNAs

Paper: PMC11378159
